Paper: PMC7299700
Source: Rummagene, which extracts columns of genes from supplementary tables. Genes are given as human symbols even where the study used another organism, and not in the table's order.

Column: JCMM-24-6716-s008.xlsx-Galaxy920-_S21_on_genes-ADAM20P1
Caption: to protein withdrawal from some gene promoters and binding to others (Figure 4F; Tables **[Link]**)  Table S8  Click here for additional data file
Genes (83): CASP4, AKTIP, EPB41L2, RUFY2, DENND1C, CREB5, PCCB, LINGO4, SLC9A5, PRICKLE2, SLC2A8, GTPBP3, SFTPB, RBM39, CEP192, EPHA2, GEMIN2, BRAF, MARVELD3, TECR, FPGS, IGFBP2, ATP6V0E1, SLC36A2, METTL26, TACC2, HMX1, HM13, SFR1, ANO8, HECTD1, COX11, DENND2D, ANKLE2, EPOR, TWIST1, SDAD1, MAPK8IP1, ADH7, DIS3L2, BOP1, ECI2, HSD3B1, METTL16, ZDHHC13, NBPF10, IGSF10, C17orf75, STRA6, MTCL2, KDM7A, SNTB1, HNRNPU, MCOLN3, JUP, HSF1, WDR35, CCDC200, PIK3R5, RBM27, STXBP4, ATOH8, CIPC, PPP1R12B, CREB3L2, GATA2, LBX1, RPP14, NDUFS2, SLC35G5, ZNF671, TRIT1, IP6K1, SUFU, RGS13, DAG1, SMG9, RNF114, LRRC43, CETP, RMC1, NNT, SDCBP2

Column: JCMM-24-6716-s004.xlsx-Galaxy881-_Groupped_S19_on_gene-ADAM30
Caption: analysis of collected reads clearly indicated PA200‐enriched regions in the genome of SH‐SY5Y (Table **S4**)  Table S4  Click here for additional data file
Genes (96): TBCCD1, ETV4, SLC24A3, WDR74, HRK, AIMP1, MARCHF7, CIB2, TH, TCEAL9, MRPL47, ZDHHC7, TULP1, TBCK, CDC6, TCF4, HID1, RXRG, IWS1, PTGR3, PHACTR3, TMED9, ZNF558, NDUFB5, TCEA3, CNOT9, DHH, MAPK10, C16orf96, SPG21, ENSA, DUSP16, BEST3, CADM3, TMEM176B, IGFL1, GCNT1, RELL1, PIGZ, HLTF, OR8D4, OR10AG1, PTPN3, DNAAF11, SBK2, OR13C8, AHCYL2, HSH2D, ZNF689, MSS51, HACD3, CES2, R3HCC1, CCDC200, CDC14B, ENTPD1, SLC35F3, FBXL12, CXCL10, USP48, KEAP1, SNF8, ZNF606, DYNC2I2, GNAO1, ATP5F1E, KLHL24, HEMGN, TMEM176A, VPREB3, PTGR2, CHMP4A, CALM2, TINF2, OR2A14, ASB9, ZNF875, ANKRD22, API5, CTPS2, ENTHD1, ASIP, GREB1, TMEM278, KRTAP4-1, PHKG2, IL1RN, CIAO2B, RNF19B, TMEM145, CLEC1B, GRHL3, USP37, SLC35E4, DMRT2, CHSY1

Column: JCMM-24-6716-s010.docx-1-Gene_symbol
Caption: to obtain fold expression levels. 27 The primer list is provided in the Table **S2**  Supplementary Material  Click here for additional data file
Genes (36): CREB1, AKT1S1, MRPL47, WNK1, ATP5F1E, PLK3, JUN, UQCRHL, MAPK8IP1, DYRK2, USP48, CASP4, TP53, CASP5, PIK3R5, CASP7, CSNK2A1, PKIG, GAPDH, API5, CDKN1A, CEP89, CDC14B, HSPD1, CSNK2A2, PPP1R12B, HSPA1A, PSME4, AKTIP, CDC6, CCDC200, FOS, HRK, MAPK8, MAPK9, MAPK10

Column: JCMM-24-6716-s007.xlsx-Galaxy918-_S20_on_genes-AAMP
Caption: to protein withdrawal from some gene promoters and binding to others (Figure 4F; Tables **[Link]**)  Table S7  Click here for additional data file
Genes (104): KLF1, ARMC1, SORT1, PXN, TUBG1, COMT, HACD3, KCNN1, NFE2L2, RUSC2, H1-0, RXRG, ZNF557, CEP89, SLC25A19, LMOD2, BCAS1, NOP14, PRR22, EHF, IL9, CYP46A1, R3HCC1L, BOD1L1, PCSK7, PNKD, SMAP2, RPL8, NLN, CHURC1-FNTB, CDC42, EIF4A3, LARP6, LHX4, CCDC200, KLHL28, REXO1, SYNE2, LSP1, MBNL1, PKIG, ESRRG, MEIS2, DMRT1, WASHC2C, GIMAP1-GIMAP5, CSNK2A2, ADAM11, SERTAD3, HTR3C, SCGB1C1, GIMAP1, SGTB, PCNP, POLH, ANXA5, SLC67A2, KPNA5, KRTAP10-10, BUD13, C1QTNF4, CEP43, NDNF, RFPL3, XPO5, SYVN1, SLC35E4, PIK3R6, NHEJ1, TALDO1, SLC22A16, SLC51A, PI16, CASP5, ADAMTS19, ZNF471, TINAGL1, TXLNA, TIRAP, CASP7, PKP1, FAAP24, MIS12, RNF214, THG1L, GRK4, PAQR5, CD38, RETREG3, CALHM3, OR4M1, ADAM20, MACIR, RAP1B, VPS13D, ARMH3, NICN1, URM1, CHURC1, FAM178B, THUMPD3, FAM222B, DERL2, ZNF512B

Column: JCMM-24-6716-s009.xlsx-Galaxy922-_S22_on_genes-AARS2
Caption: to protein withdrawal from some gene promoters and binding to others (Figure 4F; Tables **[Link]**)  Table S9  Click here for additional data file
Genes (72): LDHA, WDR74, CNKSR2, WIPF2, KCTD21, ABCC4, GGH, ZNF280D, TNR, IL1A, MCUR1, LPAR6, CILK1, SEC23B, SMG9, FANK1, GALNT14, USP35, EIF3L, LARP1B, TRAFD1, CWF19L2, CD300C, RGS3, UQCRHL, HBZ, RPS15, RNASEH2B, ARF4, LDLR, DPP10, SLC2A3, BDP1, TEX28, C6orf89, TRAPPC8, TMC3, TPD52L1, TCEAL8, BCL2L14, IGF1, NRG1, TBC1D3, QTRT2, UNC13C, ERLN, OSTC, CREBRF, AIP, ETS2, PRR15, CCDC200, RAI14, CCDC191, IRGM, TEKT3, ELAVL1, PTOV1, ZNF611, BST1, CTCF, MIPEP, SLC2A10, HOPX, DENND6B, ZBED8, HAS1, TKTL1, KLC1, TBC1D3F, ANKRD40, MLLT3
